Gene lists read by software from the paper's tables and supplementary files (Rummagene). Names were converted to human gene symbols, whatever the organism studied; row order is not kept.

Genes (31): ZFYVE9 MTMR4 ZFYVE1 RUFY2 PIKFYVE RUFY3 ANKFY1 MTMR3 EEA1 FGD4 ZFYVE21 PLEKHF2 PLEKHF1 HGS ZFYVE16 FGD1 RUFY1 RUFY4 RBSN ZFYVE28 FGD5 FYCO1 ZFYVE26 FGD6 WDFY3 ZFYVE19 WDFY2 FGD2 ZFYVE27 WDFY1 FGD3
Column: 41467_2021_26775_MOESM28_ESM.xlsx-8e-Gene

Paper: PMC8590015
